Paper: PMC12690632
Source: Rummagene, which extracts columns of genes from supplementary tables. Genes are given as human symbols even where the study used another organism, and not in the table's order.

Column: ol-31-02-15407.nxml-Table_I-Gene_symbol
Genes (12): APC, BCL2, CDK4, CLDN14, CLDN2, CLDN23, IL6, MMP7, NDRG1, PTMS, TCN1, VDR
